Paper: PMC1183194
Source: Rummagene, which extracts columns of genes from supplementary tables. Genes are given as human symbols even where the study used another organism, and not in the table's order.

Column: 1471-2407-5-74-S1.doc-0-Gene_symbol
Caption: duplicate reactions by the ΔΔCt method using 5 transcripts as an internal reference [see **Additional file 1**]  Additional File 1Validation of 46 selected candidate genes by RT-PCR signal log ratio values of 46 selected genes. Microarray and PCR data are displayed for comparison  Click here for file
Genes (46): CASP6 FAIM2 CASP7 STAT2 CASP9 CASP2 IAPP BAD BCL2 TP53 MYC IGF1R E2F1 APAF1 CYC1 BAX MDM2 CASP5 CASP1 CASP10 MAP2K4 CASP8 STAT1 CASP4 PTPN13 STAT3 MAPK1 CEBPB FADD MAP3K7 GAPDH MEF2A LMNB1 HRAS IL6 GULP1 ROS1 TNF CASP3 NFKB1 CES1 LMNA EGFR SOS1 KAT2B APOA1
